Paper: PMC5876653
Source: Rummagene, which extracts columns of genes from supplementary tables. Genes are given as human symbols even where the study used another organism, and not in the table's order.

Column: cancers-10-00078.nxml--Target_Name
Caption: well as further proteins with reported function as Akt target proteins are listed in **Table 2**  Documented Akt target proteinsBADBRCA1CHK1CotEMSYFANCAFOXO1AFOXO3AFOXO4Lamin A/CMdm2Merit40p21p27PRAS40PRP19TSC2UBE2SWee1XLF
Genes (14): BAD, FOXO1, FOXO3, FANCA, EMSY, BRCA1, UBE2S, TCEAL1, TSC2, CHEK1, NHEJ1, AKT1S1, PRPF19, FOXO4
